Paper: PMC3036835
Source: Rummagene, which extracts columns of genes from supplementary tables. Genes are given as human symbols even where the study used another organism, and not in the table's order.

Column: 439_2010_924_MOESM1_ESM.doc-3-Unnamed_0
Caption: Supplementary material 1 (DOC 623 kb)
Genes (12): BCR CTSS EBF3 GAB2 GALP LMNA MYH13 PCK1 PGBD1 TNK1 TRAK2 UBD

Column: 439_2010_924_MOESM1_ESM.doc-4-Gene; 439_2010_924_MOESM1_ESM.doc-5-Gene; 439_2010_924_MOESM1_ESM.doc-6-Gene
Caption: Supplementary material 1 (DOC 623 kb)
Genes (8): BCR CTSS EBF3 LMNA MYH13 PCK1 TRAK2 UBD
